Gene lists read by software from the paper's tables and supplementary files (Rummagene). Names were converted to human gene symbols, whatever the organism studied; row order is not kept.

Genes (7): EFNB2, FASLG, SEMA3A, TNFRSF11B, TNFSF11, WNT16, WNT5A
Column: cells-09-02073.nxml--Osteoblast-Derived_Factor
Caption: Accordingly, vesicular RANK might have different acting mechanism during osteoblast differentiation and bone development. **Table 2**  Summary of effects of osteoclast-derived factors on osteoblastsEPHB4S1PSEMA4DCTHRC1C3WNT10BVesicular RANK

Genes (6): C3, CTHRC1, EPHB4, MBTPS1, SEMA4D, WNT10B
Column: cells-09-02073.nxml--Osteoclast-Derived_Factor

Paper: PMC7564526
